Gene lists read by software from the paper's tables and supplementary files (Rummagene). Names were converted to human gene symbols, whatever the organism studied; row order is not kept.

Genes (299): ACAT1, APLP2, APP, ARF1, ATP11C, ATP1B1, ATP5F1E, ATP5MC2, ATP5ME, ATP6V0A1, BASP1, BAZ1A, BBX, BCAN, BDNF, BEX1, BEX2, BEX5, BOC, CA12, CADM3, CALR, CALY, CBX3, CD81, CDC42, CDK5R1, CELF4, CEMIP2, CENPF, CENPV, CHCHD2, CHD5, CHGB, CHL1, CKS2, CLTB, CLU, CNPY1, CNTN1, CREG2, CRYAB, CTNNBL1, CXADR, DCX, DEK, DNAJA1, DSTN, DYNLL2, EEF1A1, EFNB1, EIF2S3, EIF3E, EMC4, EMP1, EN1, ENPP2, EPHA4, EPHA7, EXTL2, FABP7, FAM184A, FAT4, FIGN, FNBP1L, FOS, FRZB, FZD7, G3BP1, GAD1, GAP43, GLI3, GOLM1, GPM6A, GRIN2B, HELLS, HES5, HMGA2, HMGB1, HMGB2, HMGN2, HNRNPA1, HNRNPH1, HS3ST5, IDH1, IGDCC3, IGF2BP1, IGF2BP3, IGFBP5, IGFBP7, IRX3, ITM2B, KAZN, KIF1A, KIF5C, KIFAP3, KLHL14, LBH, LBR, LYPD1, MACF1, MAP3K13, MAP4K4, MAPT, MAT2B, MEIS2, MIDN, MKI67, MRPS21, MT-ATP6, MT-ATP8, MT-CO1, MT-CO2, MT-CO3, MT-ND4, MT-ND4L, MYT1L, NAP1L1, NAP1L3, NAP1L5, NDNF, NEGR1, NFIB, NIN, NLRP1, NMU, NPM1, NR2F1, NR2F2, NRXN1, NRXN2, NSG1, NSG2, NUSAP1, ONECUT2, OPRK1, OPTN, PABPC1, PAFAH1B1, PAX3, PAX5, PAX6, PAX7, PCDH10, PCDH18, PCDHA12, PCP4, PCSK1N, PDE4DIP, PDLIM5, PEG10, PFDN4, PFKP, PHF6, PKIB, PLP1, PLXNA2, PMP22, POU3F2, PPP1R15A, PRDX4, PRSS23, PRTG, PSAT1, PTPN1, PTPN13, QPRT, RAB6B, RBBP7, RBFOX1, RBM39, RBMX, RCAN2, REST, RHOBTB3, ROMO1, RPL10, RPL10A, RPL11, RPL12, RPL13, RPL13A, RPL17, RPL18, RPL19, RPL22, RPL23, RPL23A, RPL26, RPL27, RPL3, RPL31, RPL32, RPL34, RPL35, RPL35A, RPL36, RPL37, RPL37A, RPL38, RPL39, RPL41, RPL5, RPL6, RPLP0, RPLP1, RPS11, RPS12, RPS13, RPS14, RPS15, RPS15A, RPS18, RPS19, RPS2, RPS20, RPS21, RPS23, RPS24, RPS25, RPS27, RPS27A, RPS28, RPS29, RPS3, RPS3A, RPS4X, RPS6, RPS7, RPS8, RTN1, RTN3, RTN4, SALL4, SARAF, SCAF11, SCG2, SCRG1, SEC11C, SERF2, SFRP2, SINHCAF, SMARCA1, SMARCC1, SMC4, SMOC1, SNAP25, SNRPE, SNRPG, SOX2, SOX3, SPARCL1, SPRY1, SPTAN1, SPTBN1, SRP14, SRP9, SSX2IP, ST13, STMN4, SYNE1, TCEAL2, TCF12, TERF2IP, TFDP2, TFPI2, THY1, TIMP3, TMA7, TMEM123, TMSB10, TMSB4X, TNFRSF12A, TNPO1, TOP2A, TSPAN7, TSPYL4, TTK, TUBB2A, UBA1, UBAP1, UBC, UBE2C, UBE2H, UBE2V1, UCHL1, UTRN, VCAN, VGF, VIM, WNT7B, YBX1, YWHAG, ZCCHC7, ZFP36L1, ZNF280C, ZNF506, ZNF608, ZRSR2
Column: mmc3.xlsx-All_Genome-Unnamed_2

Genes (1563): ABAT, ABHD14A, ACAA1, ACAA2, ACADM, ACADVL, ACAT1, ACBD3, ACOT13, ACSS3, ACTA2, ACTB, ACTG1, ACTR10, ACTR3, ACYP2, ADAM19, ADAM9, ADD2, ADGRV1, ADH5, ADNP, ADRM1, AFDN, AGO3, AGPAT5, AHI1, AIMP2, AK1, AK7, AKAP12, AKAP9, AKIRIN1, AKR1B1, AKR7A2, AKT3, ALCAM, ALDH9A1, ALDOA, ALG14, ANAPC11, ANAPC16, ANK3, ANKRD12, ANKRD26, ANKRD36, ANXA1, ANXA2, ANXA5, ANXA7, AP1S1, AP2B1, AP2M1, AP2S1, AP3S1, APEX1, APLP1, APLP2, APMAP, APP, APPL2, APRT, AQP4, ARFGAP1, ARFGEF3, ARHGAP21, ARHGAP29, ARHGAP5, ARHGEF3, ARL2, ARL3, ARL4A, ARL6IP1, ARL6IP5, ARLN, ARMC3, ARMCX2, ARPC1A, ARPC2, ARPC3, ARPC4, ARPC5, ARPC5L, ARV1, ASAH1, ASF1A, ASTN1, ASXL3, ATOX1, ATP11C, ATP1B1, ATP5F1A, ATP5F1C, ATP5IF1, ATP5MC1, ATP5MC2, ATP5MC3, ATP5ME, ATP5MF, ATP5MG, ATP5MJ, ATP5MK, ATP5PB, ATP5PD, ATP5PF, ATP5PO, ATP6AP2, ATP6V0B, ATP6V0E1, ATP6V1D, ATP6V1F, ATP6V1G1, ATRAID, ATRX, AUP1, AURKAIP1, B2M, B9D2, BAALC, BABAM1, BAD, BAMBI, BAZ1B, BAZ2B, BBLN, BCAP29, BCAP31, BCORL1, BDH2, BDNF, BDP1, BECN1, BEX1, BEX3, BHLHE41, BID, BLOC1S1, BLOC1S2, BLOC1S4, BNIP3L, BOD1L1, BORCS7, BPHL, BPNT2, BPTF, BRK1, BRMS1L, BTF3, BTG3, BUD23, BUD31, BZW1, C12orf57, C14orf119, C18orf32, C19orf53, C1D, C1GALT1, C1QBP, C1R, C1S, C1orf122, C1orf54, C5orf15, C6orf118, C8orf48, CA12, CACNG7, CACNG8, CADM3, CADM4, CALM1, CALM2, CALM3, CALY, CAMTA1, CANX, CAP1, CAPZA2, CAPZB, CASP6, CAV1, CBFA2T2, CBR1, CCDC184, CCDC186, CCDC74B, CCDC90B, CCDC91, CCL2, CCN1, CCN2, CCND2, CCNL2, CCT2, CCT3, CCT5, CCT6A, CCT8, CD151, CD164, CD320, CD34, CD58, CD63, CD74, CD9, CD99, CD99L2, CDC123, CDC42, CDC42BPA, CDCA7L, CDH2, CDHR3, CDK13, CDK4, CDKN1A, CDKN1B, CDO1, CEP19, CEP290, CEP350, CEP57, CEP95, CETN2, CFAP126, CFAP276, CFAP298, CFAP52, CFAP70, CFAP90, CFI, CFL1, CGNL1, CHCHD2, CHD2, CHD6, CHKA, CHMP1B, CHMP2A, CHMP5, CHST10, CHST7, CHURC1, CIAO2A, CIAO2B, CIBAR2, CIMAP3, CIRBP, CISD2, CKLF, CLDND1, CLEC18B, CLIC1, CLN5, CLNS1A, CLPTM1, CLSTN1, CLTA, CLU, CLXN, CMTM3, CMTM6, CNBP, CNIH1, CNIH4, CNN3, CNPY1, CNPY2, CNRIP1, COA3, COA4, COA5, COL1A1, COL1A2, COL23A1, COL3A1, COL6A3, COL9A3, COMMD1, COMMD10, COMMD3, COMMD4, COMMD6, COMMD7, COMMD9, COMT, COPE, COPRS, COPS5, COPS8, COPS9, COTL1, COX20, COX4I1, COX5A, COX5B, COX6A1, COX6B1, COX6C, COX7A2, COX7A2L, COX7B, COX7C, COX8A, COXFA4, CP, CPEB4, CPNE4, CPXM2, CRABP1, CRIP2, CROT, CSNK2B, CSPG5, CSRNP3, CSRP2, CST3, CSTB, CTNNA1, CTNNB1, CTSB, CTSO, CTXN1, CUEDC2, CUTA, CXCL12, CYB5A, CYB5D2, CYBA, CYC1, CYFIP1, CYP2U1, CYP51A1, CYSTM1, DAD1, DBI, DBN1, DCN, DCTN3, DCTN6, DCX, DDAH1, DDOST, DDT, DDX21, DDX24, DDX39A, DDX5, DECR1, DEGS1, DERA, DGCR6L, DHRS7, DHRSX, DHX16, DHX9, DIP2C, DMAC1, DMAC2L, DNAI4, DNAJB1, DNAJC19, DNAJC21, DNALI1, DNPH1, DPCD, DPP6, DPPA4, DPY30, DRC1, DRC12, DRC2, DRC8, DSP, DST, DSTN, DUSP23, DYNLL1, DYNLRB1, DYNLT1, DYNLT2B, DYNLT5, EBF1, EBNA1BP2, EBPL, ECH1, ECHS1, ECRG4, EDF1, EEA1, EEF1B2, EEF1D, EEF1E1, EEF2, EFEMP1, EFEMP2, EGLN3, EGR1, EID1, EIF1, EIF3D, EIF3F, EIF3G, EIF3H, EIF3I, EIF3K, EIF3M, EIF4A2, EIF4G2, EIF4G3, EIF4H, EIF5, EIF5A, ELAVL3, ELK3, ELL2, ELOB, ELOC, ELP4, EMC3, EMC4, EMC6, EMC7, EMP1, EMP3, EMX2, EN2, ENHO, ENKUR, ENO1, ENPP4, ENPP5, ENTPD4, EPCIP, EPHA3, EPS8L1, ERBB4, ERG28, ERH, ERP29, ESD, ETFA, ETFRF1, ETHE1, EWSR1, EZR, FABP7, FAF2, FAHD1, FAM162A, FAM167A, FAM181A, FAM20C, FAM229B, FAM81B, FAM91A1, FAU, FBLIM1, FBXO21, FBXO32, FBXO9, FBXW7, FERRY3, FEZ1, FEZ2, FGF14, FHL1, FIBP, FIGN, FIS1, FKBP1A, FKBP3, FNBP4, FOS, FOXA1, FOXA2, FOXJ1, FRMD4A, FRMD5, FRZB, FTH1, FTL, FUNDC2, FUS, FXYD6, G3BP1, G3BP2, G6PC3, GABARAPL2, GADD45GIP1, GALNT15, GALNT2, GAMT, GAP43, GAPDH, GASK1B, GATAD1, GATD3, GATM, GBP1, GCSH, GDAP1, GET1, GET3, GFAP, GFPT1, GFUS, GKAP1, GLIPR1, GLIPR2, GLOD4, GLRX3, GLT8D1, GNAI3, GNAS, GNB2, GNB4, GNG11, GNG12, GNG4, GNG5, GNPDA1, GNPTG, GOLGA3, GOLGA4, GOLGA7, GOLGB1, GOLIM4, GOLM1, GPC3, GPM6A, GPM6B, GPR176, GPR19, GPX1, GPX4, GRB2, GREB1L, GRHPR, GRIA2, GRINA, GRK5, GRN, GRSF1, GSN, GSPT2, GSTA4, GSTK1, GSTM3, GSTO1, GSTP1, GSTT1, GTF2A2, GTF3A, GTF3C6, GUK1, H2AZ1, H2AZ2, H3-3B, H4C3, HACD3, HADHA, HADHB, HAGH, HAP1, HDAC1, HEG1, HEPACAM, HEPN1, HERC1, HES1, HEXA, HEXB, HEXIM1, HIGD1A, HIGD2A, HIKESHI, HINT1, HINT2, HK1, HLA-B, HLA-C, HLA-E, HM13, HMGB1, HMGN1, HMGN3, HNRNPA0, HNRNPA1, HNRNPA2B1, HNRNPDL, HNRNPF, HNRNPH2, HNRNPK, HNRNPM, HNRNPU, HP, HP1BP3, HS3ST4, HSBP1, HSD11B1L, HSD17B10, HSD17B12, HSPA8, HSPB8, HSPBP1, HSPE1, HTRA1, HYI, ID3, ID4, IDH1, IDH2, IDH3B, IER2, IER3, IFI16, IFI27, IFI27L1, IFI27L2, IFI6, IFITM3, IFNGR1, IFT22, IFT25, IFT43, IFT46, IFTAP, IGF2BP1, IGFBP2, IGFBP5, IGFBP7, IGSF11, IL13RA1, ILF2, ILK, IMP3, IMPDH2, ING2, INTU, IP6K2, IQGAP2, ISCU, ISYNA1, ITCH, ITGA6, ITGAE, ITGB4, ITIH5, ITM2B, ITM2C, ITPA, ITPR2, JAG1, JMJD1C, JPT1, JTB, JUNB, KCNE4, KCNJ10, KCNMB4, KCTD1, KEAP1, KIAA0408, KIF21A, KIF5C, KIF9, KIFBP, KITLG, KLHDC2, KLHDC8A, KMT2A, KMT2C, KPNA2, KPNB1, KRCC1, KRT10, KSR1, LAGE3, LAMP1, LAMTOR1, LAMTOR2, LAMTOR3, LAMTOR4, LAMTOR5, LANCL2, LAP3, LAPTM4A, LARP1B, LDB2, LDHB, LEPR, LEPROT, LGALS1, LGALS3BP, LHFPL6, LITAF, LIX1, LMAN2, LMNA, LMOD1, LRRC8D, LRRN3, LSAMP, LSM10, LSM2, LSM4, LYPD1, LYPLA1, LYPLAL1, M6PR, MACROH2A1, MAGED2, MAGEL2, MAMDC2, MAOB, MAP1B, MAP1LC3B, MAP3K13, MAP3K19, MAPRE1, MAPT, MARCKSL1, MCL1, MDH1, MDH1B, MDK, ME1, MEA1, MED21, MEIS2, METTL26, MFSD1, MGMT, MGST1, MGST3, MIB1, MICOS10, MICOS13, MIF, MKKS, MLC1, MLF1, MLF2, MLLT1, MLLT11, MLST8, MMADHC, MORF4L1, MORN2, MORN5, MPC1, MPG, MPV17, MPZL1, MRFAP1, MRPL13, MRPL16, MRPL18, MRPL20, MRPL21, MRPL22, MRPL23, MRPL24, MRPL27, MRPL3, MRPL32, MRPL36, MRPL40, MRPL41, MRPL42, MRPL47, MRPL50, MRPL51, MRPL55, MRPL57, MRPS14, MRPS23, MRPS33, MRPS7, MSI2, MSN, MSRB3, MT-ATP8, MT-CO1, MT-CO2, MT-ND1, MT-ND4, MT-ND5, MT1E, MT1F, MT1X, MT2A, MTCH2, MTHFS, MTPN, MTTP, MYEF2, MYL12A, MYL12B, MYL6, MYLK, MYO9A, MYRIP, MYT1L, MZT2B, N4BP2L2, NAA20, NACA, NAP1L3, NAXE, NBEA, NBPF10, NBPF9, NCAM2, NCAN, NCOA4, NDFIP1, NDFIP2, NDP, NDRG2, NDUFA11, NDUFA12, NDUFA13, NDUFA2, NDUFA3, NDUFA6, NDUFA8, NDUFAB1, NDUFAF3, NDUFAF8, NDUFB10, NDUFB11, NDUFB2, NDUFB3, NDUFB4, NDUFB5, NDUFB6, NDUFB7, NDUFB9, NDUFC1, NDUFC2, NDUFS2, NDUFS3, NDUFS4, NDUFS5, NDUFS7, NDUFS8, NEDD8, NEFL, NEK11, NENF, NES, NETO2, NEXN, NFU1, NHERF1, NHERF2, NHP2, NICOL1, NINJ1, NIPA2, NIPBL, NIPSNAP2, NIPSNAP3A, NIT2, NKTR, NME1, NME3, NME4, NME5, NMT2, NOP10, NOSIP, NPC2, NPTN, NPY1R, NPY5R, NR2F1, NR2F2, NREP, NRXN1, NSD3, NSL1, NSMCE1, NT5C, NT5C3B, NUDCD2, NUDT3, NUTF2, OAZ1, OAZ2, OCIAD1, OLA1, ORMDL1, OS9, OST4, OSTC, OXLD1, PABPC4, PACRG, PAF1, PAFAH1B3, PAIP1, PALMD, PAM, PAPOLA, PAPSS1, PARK7, PAX5, PAXBP1, PBDC1, PBX1, PBX3, PBXIP1, PCBD1, PCBP1, PCDH17, PCDHA12, PCDHB2, PCDHGB6, PCK1, PCMT1, PCMTD2, PCSK1N, PDCD10, PDCD6, PDCL3, PDE10A, PDE1A, PDE4DIP, PDE6D, PDHB, PDLIM2, PDLIM4, PDLIM7, PDPN, PDRG1, PDXDC1, PDZD11, PEA15, PEBP1, PEBP4, PEG10, PEPD, PERP, PFDN5, PFKM, PFN1, PFN2, PGAM1, PGCKA1, PGM2L1, PGRMC1, PHACTR3, PHAX, PHB1, PHF3, PHF6, PHIP, PHLDA3, PHPT1, PHYH, PIERCE1, PIERCE2, PIEZO2, PIGH, PIH1D2, PIN4, PKIB, PKM, PLAAT3, PLAT, PLD3, PLEKHA4, PLEKHG4B, PLEKHH2, PLEKHO1, PLP1, PLP2, PLPP3, PLSCR1, PLTP, PLXDC1, PLXNA4, PMP2, PMP22, PNKD, PNMA1, PNOC, PNPO, PODXL, POLR2F, POLR2G, POLR2I, POLR2J, POLR2K, POLR2L, POMP, POP5, PPA2, PPDPF, PPIA, PPIB, PPM1B, PPM1K, PPM1L, PPP1CA, PPP1CB, PPP1R17, PPP1R8, PPP2CA, PPP2R2B, PPP4C, PPT1, PQBP1, PRCP, PRDX1, PRDX2, PRDX3, PRDX5, PRDX6, PRELID1, PRKCZ, PRKRA, PRNP, PROM1, PROS1, PRRC2C, PRXL2A, PSAP, PSENEN, PSMA3, PSMA5, PSMA6, PSMB1, PSMB2, PSMB3, PSMB4, PSMB5, PSMB6, PSMB7, PSMC2, PSMC4, PSMC5, PSMD1, PSMD10, PSMD14, PSMD4, PSMD8, PSME1, PSME2, PSPC1, PTBP3, PTGDS, PTMA, PTPMT1, PTPN1, PTPRF, PTPRN, PTPRZ1, PTRH1, PTRHD1, PTTG1IP, PTX3, PUF60, PWP1, QDPR, QSER1, QTRT1, RAB10, RAB11FIP1, RAB13, RAB14, RAB18, RAB28, RAB2A, RAB31, RAB34, RAB3B, RAB3GAP2, RAB5C, RAB7A, RAB9A, RABAC1, RAC1, RACK1, RAD23B, RALGAPA2, RAMP1, RAMP3, RAN, RANBP1, RASSF9, RAVER2, RB1CC1, RBBP6, RBM25, RBM3, RBM5, RBP1, RBX1, RCAN1, RCAN2, RCN2, REEP3, REEP5, RESF1, RETREG1, REX1BD, RFXANK, RFXAP, RHBDD2, RHBDD3, RHEB, RHOA, RHOB, RIDA, RIF1, RNASEH2C, RNF13, RNF130, RNF180, RNF181, RNF19A, RNF5, RNF7, RPAIN, RPE65, RPL10, RPL10A, RPL11, RPL12, RPL13, RPL13A, RPL14, RPL15, RPL18, RPL18A, RPL19, RPL22L1, RPL23A, RPL26, RPL26L1, RPL28, RPL3, RPL30, RPL31, RPL34, RPL35, RPL35A, RPL36AL, RPL4, RPL6, RPL7A, RPL8, RPLP0, RPLP1, RPN1, RPP25L, RPS11, RPS12, RPS13, RPS15, RPS15A, RPS16, RPS18, RPS19, RPS19BP1, RPS2, RPS20, RPS23, RPS27A, RPS3, RPS3A, RPS4X, RPS6, RPS7, RPS8, RPS9, RPSA, RPSA2, RRAGA, RRAGB, RSPH4A, RSU1, RTL8A, RTL8C, RTN1, RTN3, RTRAF, RUVBL1, RWDD1, RWDD4, S100A11, S100A13, S100A16, S100B, SALL1, SAMD15, SAP18, SAP30, SAP30BP, SARAF, SAT1, SAT2, SBDS, SC5D, SCAND1, SCCPDH, SCN1A, SCN4B, SCP2, SCPEP1, SCRG1, SDC2, SDCBP, SDF2, SDHB, SDHC, SEC11A, SEC11C, SEC61B, SEC61G, SELENOH, SELENOM, SELENOP, SELENOS, SELENOT, SELENOW, SEPHS2, SERINC1, SERPINB6, SERTM1, SESN3, SESTD1, SETD5, SF3B4, SF3B5, SF3B6, SFPQ, SFT2D1, SGCB, SGIP1, SH3BGRL, SH3BGRL3, SHH, SIRAL1, SIVA1, SKP1, SLC11A2, SLC15A2, SLC16A1, SLC1A2, SLC25A29, SLC25A3, SLC25A4, SLC25A5, SLC25A6, SLC2A11, SLC35B1, SLC35F1, SLC3A2, SLC43A2, SLC44A1, SLC6A9, SLC7A2, SLC8A1, SLCO1C1, SLIRP, SLIT2, SMARCA1, SMARCC2, SMCHD1, SMDT1, SMIM11, SMIM12, SMIM15, SMIM19, SMIM26, SMIM30, SMOC2, SMU1, SNAP29, SNAPIN, SNF8, SNRPB, SNRPC, SNRPD2, SNRPE, SNRPF, SNRPG, SNRPN, SNU13, SNX3, SNX6, SOCS3, SOD1, SOX11, SPA17, SPAG1, SPARC, SPARCL1, SPCS1, SPCS2, SPCS3, SPG21, SPIN1, SPINK5, SPOCK1, SPON1, SPPL2A, SPTSSA, SQSTM1, SREBF2, SRI, SRM, SRP14, SRP9, SRRM1, SRSF2, SRSF3, SRSF5, SRSF6, SRSF7, SRSF9, SSBP1, SSNA1, SSPN, SSR2, SSR4, SST, ST8SIA1, STARD3NL, STIM2, STK38L, STMN1, STMN2, STOM, STRAP, STUB1, STXBP3, SULF1, SULF2, SULT1C4, SUMO1, SUMO2, SUMO3, SUPT4H1, SURF1, SYNDIG1, SYNE2, SYNM, SYNPO2, SYPL1, SYT1, SYT8, TACR1, TADA3, TAF1D, TAF9, TAGLN, TAGLN2, TANK, TAX1BP3, TBCB, TCEAL2, TCERG1, TCP1, TCP11L2, TCTN1, TESC, TEX2, TEX264, TFDP1, TFG, TFPI2, TGFB2, THSD4, THSD7A, THYN1, TIMCC, TIMM13, TIMM8B, TIMMDC1, TIMP1, TIMP3, TIPARP, TM2D2, TM7SF2, TM9SF2, TMBIM6, TMCO1, TMED10, TMEM147, TMEM14A, TMEM14B, TMEM14C, TMEM165, TMEM17, TMEM179B, TMEM205, TMEM218, TMEM230, TMEM242, TMEM258, TMEM35B, TMEM50A, TMEM59, TMEM59L, TMEM60, TMEM98, TMEM9B, TMF1, TMSB4X, TMX1, TMX2, TMX4, TNFRSF12A, TNIK, TNRC6C, TOLLIP, TOX3, TP53I3, TPI1, TPM4, TPPP3, TPR, TPRKB, TPST1, TRAPPC1, TRIM9, TRIP6, TRIR, TRMT112, TRUB2, TSC22D4, TSHZ2, TSN, TSPAN12, TSPAN2, TSPAN3, TSPAN31, TSPO, TTBK2, TTC6, TTYH1, TUBA1A, TUFM, TUSC3, TUT4, TWF1, TXN, TXNDC15, TXNDC17, TXNDC9, TXNL1, UBA1, UBA3, UBA52, UBB, UBC, UBE2A, UBE2D1, UBE2D2, UBE2E3, UBE2I, UBE2J1, UBE2L3, UBE2N, UBL3, UBL5, UBL7, UBN2, UBR3, UBTF, UBXN1, UCHL1, UFC1, UNC50, UQCC2, UQCC5, UQCR10, UQCRB, UQCRFS1, UQCRH, UQCRQ, UROD, UROS, USP46, USP49, USP9X, UXT, VAMP3, VAMP5, VAPA, VCAN, VDAC2, VEPH1, VGF, VGLL4, VIM, VKORC1, VPS28, VPS29, VPS35, VPS72, VSTM2A, VTA1, VTI1B, VWA1, VWA3A, WASF2, WASHC3, WDR45, WDR77, WDR83OS, WFDC2, WIPI2, WLS, WTAP, WWC1, WWTR1, XRCC5, XRN2, YAE1, YBX1, YWHAQ, YWHAZ, ZBED11, ZBTB10, ZC3H14, ZCRB1, ZFAND2A, ZFAND3, ZFAND6, ZFC3H1, ZFHX3, ZFHX4, ZFP36L1, ZFP36L2, ZIC1, ZIC2, ZIC5, ZNF37A, ZNF428, ZNF439, ZNF441, ZNF451, ZNF487, ZNF506, ZNF528, ZNF536, ZNF608, ZNF638, ZNF704, ZNF706, ZNF91, ZNG1A, ZNHIT3, ZRSR2
Column: mmc3.xlsx-All_Genome-Unnamed_3

Genes (73): ACSL4, AGPAT5, AHCYL1, AIFM1, ALDH7A1, ALKBH3, APOO, ATIC, ATP5F1B, ATP5F1E, ATP5MC2, C1QBP, CARS2, CHCHD2, CHCHD3, CLIC4, CYC1, DECR1, DTYMK, FDPS, GCAT, GHITM, GOT2, HINT1, HINT2, HSPA9, HSPD1, IARS2, IMMT, LDHB, LRPPRC, MGST1, MRPL13, MRPL32, MRPS15, MRPS21, MRPS25, MRPS26, NDUFB9, NDUFS5, NDUFS6, NUDT2, OSBPL1A, PAICS, PARK7, PHB1, PRDX4, PTCD3, RAB5IF, RARS1, RIDA, ROMO1, RPL10A, RPL35A, RPS15A, SLC25A3, SLC30A9, SLIRP, SOD1, SSBP1, STOML2, TARS1, TIMCC, TIMMDC1, TKT, TOMM20, TOMM34, TOMM70, TRAP1, TRIAP1, TXNRD1, UQCC2, VDAC1
Column: mmc3.xlsx-Mitochondria-Differentially_expressed_genes_identified_when_comparing_LRRK2-WT_and_LRRK2-G2019S

Genes (39): AIFM1, ALDH7A1, APOO, ATP5F1E, ATP5MC2, ATP5ME, CDC25C, CHCHD2, COX4I1, CYB5B, CYCS, DBI, FTH1, GAPDH, GNG5, HSPD1, IDH1, LDHB, MRPL11, MRPS21, NDUFA2, PAICS, PARK7, PRDX2, PRDX4, PRDX6, RCN2, ROMO1, RPL34, RPL35A, RPS14, RPS15A, RPS18, SLC25A6, SLIRP, SUCLG2, TKT, TPI1, UQCR10
Column: mmc3.xlsx-Mitochondria-Unnamed_1

Genes (15): ACAT1, ATP5F1E, ATP5MC2, ATP5ME, CHCHD2, IDH1, MRPS21, PRDX4, ROMO1, RPL10A, RPL34, RPL35A, RPS14, RPS15A, RPS18
Column: mmc3.xlsx-Mitochondria-Unnamed_2

Genes (241): ABAT, ACAA1, ACAA2, ACADM, ACADVL, ACAT1, ACOT13, ACSS3, ACYP2, AGPAT5, AKR7A2, ALDH9A1, ARL2, ATP5F1A, ATP5F1C, ATP5IF1, ATP5MC1, ATP5MC2, ATP5MC3, ATP5ME, ATP5MF, ATP5MG, ATP5MJ, ATP5MK, ATP5PB, ATP5PD, ATP5PF, ATP5PO, AURKAIP1, BAD, BID, BLOC1S1, BNIP3L, BPHL, C1QBP, CCDC90B, CHCHD2, CISD2, COA3, COA4, COA5, COMT, COX20, COX4I1, COX5A, COX5B, COX6A1, COX6B1, COX6C, COX7A2, COX7A2L, COX7B, COX7C, COX8A, COXFA4, CROT, CYB5A, CYC1, DBI, DDAH1, DECR1, DHRSX, DMAC2L, DNAJC19, ECH1, ECHS1, ETFA, ETFRF1, ETHE1, FAHD1, FAM162A, FIS1, FTH1, FUNDC2, GADD45GIP1, GAPDH, GATD3, GATM, GCSH, GDAP1, GLOD4, GNG5, GPX1, GPX4, GRHPR, GRSF1, GSTK1, GSTO1, GUK1, HADHA, HADHB, HAGH, HIGD1A, HIGD2A, HINT1, HINT2, HK1, HSD17B10, HSPE1, IDH1, IDH2, IDH3B, IFI27, ISCU, LAP3, LDHB, LYPLA1, LYPLAL1, MAOB, MDH1, ME1, MGST1, MGST3, MICOS10, MICOS13, MMADHC, MPC1, MPV17, MRPL13, MRPL16, MRPL18, MRPL20, MRPL21, MRPL22, MRPL23, MRPL24, MRPL27, MRPL3, MRPL32, MRPL36, MRPL40, MRPL41, MRPL42, MRPL47, MRPL50, MRPL51, MRPL55, MRPS14, MRPS23, MRPS33, MRPS7, MSRB3, MTCH2, MTHFS, NAXE, NCOA4, NDUFA11, NDUFA12, NDUFA13, NDUFA2, NDUFA3, NDUFA6, NDUFA8, NDUFAB1, NDUFAF3, NDUFAF8, NDUFB10, NDUFB11, NDUFB2, NDUFB3, NDUFB4, NDUFB5, NDUFB6, NDUFB7, NDUFB9, NDUFC1, NDUFC2, NDUFS2, NDUFS3, NDUFS4, NDUFS5, NDUFS7, NDUFS8, NFU1, NIPSNAP2, NIPSNAP3A, NIT2, NME3, NME4, NT5C, OCIAD1, OXLD1, PARK7, PDHB, PHB1, PHYH, PNPO, PPA2, PPM1K, PRDX2, PRDX3, PRDX5, PRDX6, PRELID1, PRXL2A, PSMA6, PTPMT1, PTRH1, QDPR, QTRT1, RCN2, RIDA, RPL10A, RPL34, RPL35A, RPS15A, RPS18, SCCPDH, SCP2, SDHB, SDHC, SLC16A1, SLC25A29, SLC25A3, SLC25A4, SLC25A5, SLC25A6, SLIRP, SMDT1, SNAP29, SOD1, SSBP1, STOM, SURF1, TIMCC, TIMM13, TIMM8B, TIMMDC1, TMEM14C, TMEM205, TPI1, TRUB2, TSPO, TUFM, UQCC2, UQCR10, UQCRB, UQCRFS1, UQCRH, UQCRQ, VDAC2
Column: mmc3.xlsx-Mitochondria-Unnamed_3

Paper: PMC6522948 (part 2 of 2)
